Paper: PMC6470208 (part 8 of 8)
Gene lists read by software from the paper's tables and supplementary files (Rummagene). Names were converted to human gene symbols, whatever the organism studied; row order is not kept.

Column: 41598_2019_42485_MOESM2_ESM.xlsx-Sheet1-Unnamed_7
Caption: GEO**2**  Dataset 1
Genes (2294): GLIS1 GSDMB KCNQ2 FOXC1 CASP8 FOLR3 TCIRG1 PRELP MYLK2 ASB4 RHBDF1 SDHB PDIA5 TTC21A CYRIA MOGAT2 RHBDF2 LYPD1 RAP2B ADA PCDH12 TXNL1 ADCY2 COL14A1 GFM2 CCDC90B DEPP1 FAM180B CXCL14 TOR2A MTCH2 IFT140 TRIP6 CHD3 PPM1F LACTB2 SLC66A2 QKI ABRAXAS2 ATIC C22orf39 PDLIM4 MMP25 TIPRL SFRP2 LSAMP RAVER1 RAB2A IFTAP PIGL DNAH6 SH3TC1 CYP3A4 WLS PPA2 CLEC2B HSPA9 IL10RB REEP5 C2orf66 RNF126 MAST3 NRG4 PLN SUCLG2 EFNB1 TFF3 EIF4G2 VTA1 LASP1 XRCC3 DNAJA4 ETV5 RANBP6 PPP1R12A SDR16C5 FLT4 PTK7 DENND3 CNOT12 LRP12 CEACAM4 APOC1 PALM NTNG2 CAMK2D OSBPL5 UBE2S ADGRG3 TDRD7 COA6 CYBA ANXA1 BPGM RHOB PARP14 TP53I11 THAP7 PHLDB3 BRD1 UBQLN2 PEX3 SLCO4A1 PDHX ARHGAP45 USP10 RNLS TIE1 SIK3 PGR RGCC AGAP6 FMOD TSPYL2 UBL3 SERPINE3 COPS3 ZCWPW2 TMEM117 CBR3 CDR2L TICRR HCCS NEDD9 POLR2M NFKBIL1 ACOT13 GIMAP5 XIRP1 ST6GALNAC6 ADAP1 TAF9B FGR STK32B PEX19 RAB21 AKT3 UBXN11 NIBAN1 ICOSLG HELLS CADM1 IL15RA ELFN2 NPEPPS SLC35G2 MYO5B CCDC184 BHMT KLF16 TMEM230 ARID3A VWA5B2 MUC13 TRH AMD1 DNAJC6 IBTK SRRT THAP10 CPNE3 SCARF1 RAPGEFL1 UBXN2A MXD4 CDK11A THOC7 GHRL DPH7 UCHL5 PKHD1L1 CDR2 NPDC1 RAD9B MMP17 GALNT18 YME1L1 PUDP DLD PODN KCNT2 LY6H SCG5 NAA15 POLE ARFIP2 HIBCH SLC52A2 TRAPPC14 CTRB1 CNTNAP2 CDC25B NFKBID SCUBE1 MEX3D GNA11 AP2B1 COPG2 BICC1 CARD6 PRSS3 TMEM65 ABTB1 PPP1CB GTF2F2 NPIPA1 RNGTT SLC11A1 NOXRED1 ADH1A TRIM11 NRG3 TBCD ZC3HC1 GIGYF1 USP15 THBS4 CELSR3 STRIP2 PSD3 MARVELD1 TULP1 LSP1 PIM3 C1QTNF12 CDKN1C RMND5A RNF152 SOX8 CTSK NCOR2 CRYBG3 MOB3C NCOA7 SLC9A6 FZD4 ESRRG TTI2 ZGRF1 ARHGAP8 TOGARAM1 GPAT2 ATP2C1 SKIL C2orf15 C1QL2 NIPSNAP1 GPR150 CARD19 PTPN9 RASSF7 USP51 CSK PLEKHH2 SCN4A MMP2 PCDHGA6 TNRC18 FPGT TMEM233 SAMD11 DRAM1 PCDH20 F2R AGPS ARL4C HS3ST2 CHGA SLC4A1AP MARK4 CFI NPHP4 PADI4 MED20 RBM18 ANAPC13 DUS1L CP CDC73 AKAP6 S100A6 GSTO2 BTRC ZNF668 SDHAF3 B4GALT6 ECHDC1 VASN JAG2 SCAND1 TBC1D30 MVD ARHGDIG COPS2 GYG1 PAMR1 GGT1 TXNDC9 MED21 ETFRF1 FMNL3 MSRB3 TMEM242 CTHRC1 MAPK13 RABL3 LEMD2 LYL1 STRAP ZNF300 ME2 PXDC1 LRBA KTN1 SEMA3G AOC2 SLC29A3 THEMIS2 KLF9 PPP2R5C C14orf132 IL13RA2 C1orf50 MUSK CDS1 GPBP1 SYPL1 MCF2L AR BICRA RIPOR1 CEL PPFIA1 CYP2C8 P3H3 F2RL2 AP5Z1 EPOR MME LGALS8 MAD2L1BP ZMYM4 ZFP1 BIN1 ALG10 TMEM39B SNX6 ERLIN2 NAGLU GALNT6 FAM24B PLAA EIF3L CXCL8 ZNF711 PCDHGA5 LAYN BATF EIF4A2 EFNA5 PHKB RDX LAMTOR3 KHDC4 BID EIF2A SORBS3 SAA1 RGS16 CORO1B SHFL FBF1 PFKL MPZL1 CELA2A HSD17B3 ACHE METTL2B TRPV4 EMG1 ZNF385A PPP2R2A ZNF783 MRPL47 CALHM2 UBQLNL AGPAT4 GTPBP10 B3GALNT1 STC1 POU5F1B BACE2 PIGP AGRN STK39 ARL8B CMTM8 CASTOR1 RNF135 MIX23 CAPS TRIM62 MACROH2A2 SSBP4 PLXNA2 PLVAP IL32 TLR2 LAMA5 CCT4 RAMP3 BMP1 CDIN1 ARHGEF18 PSD UBE2A PROK1 PHLDA1 PHETA2 RAD17 ZDHHC4 PMPCB TFR2 ANKRD13D OSR2 MAGEE1 PDGFB LZIC SIRT6 MMRN2 TSLP SLC20A1 CFH NKAPD1 CPSF4 TFAP2E DUSP5 HOXB7 LY6D SC5D RALA ARMCX3 NPFF PERP INPP1 MGLL MAN1B1 PLEKHF2 GNPTG NME6 DHFR BZW2 OXR1 SYNJ2BP DLST PIK3IP1 SYTL4 TUBB3 SH3BGRL2 SYNPO2 TSPAN12 MRPL3 CDC42 MYO5C SNAPC3 STK17A RDH14 PCNX3 FCGBP OSBP2 LYRM2 QDPR LRRC49 RAB9B BMPR1A ILDR2 SNX27 SVEP1 ENO2 TIPE1 VASH1 ADAMTS4 SLC4A4 TBCE PTPRN MRPS14 TSPAN14 PLAT PRKAB1 ARL6IP5 CCNF ITGB5 EGFL7 MRPS22 TCEAL7 CYB5R4 SERBP1 FJX1 MIOS LANCL1 TNFRSF10A CSNK2A1 RCC2 PTBP1 LIME1 CTTN F12 CAVIN4 ACTR10 LYPLAL1 HRAS TMEM243 TNFSF9 ADRA2C FAAP20 ANXA7 LIMD2 PTPRF SFI1 NUDT1 PLEKHA5 RHOQ OPHN1 CLPS ZNF469 UQCRFS1 COX11 DNAJC8 GMFG ALKBH8 ANKRD17 LRPPRC SCN2B CENPT SFRP4 PAWR SPTBN2 MEI1 CLCN3 DCAF15 CACNA2D3 CLNS1A LOX YWHAE CDH22 NSG2 TICAM1 CBX1 MAP3K20 OXA1L DHRS7 PID1 ZNF776 HILPDA SEMA3F FRZB MTRF1L YAP1 SMIM13 TMEM17 ACSL4 TOMM40L BOK SESN2 TSLIG3A HSPA4 DUSP3 TCF7L1 MRPL44 PIGK DLL1 ARIH1 ABCD3 MRPL39 MMADHC AJAP1 AP5M1 ST13 SNX3 WDR77 LIN37 PTK6 NAT14 RGS2 RGPD6 DDIT4 TARS3 FZD10 ABITRAM MTNAP1 MOB4 ANKRD40 SNRNP48 DPF1 CSNK1A1 ORC3 GPD2 MTPAP MROH6 ANGPTL5 CYGB SIRT7 GUSB MAP2K4 CAPN11 ECPAS TBC1D19 WNT9B FAP SNAP91 NAP1L1 MMP14 WRAP73 CFAP410 NADK2 NDFIP2 LZTS1 FSCN1 NCKAP1 NUMBL VSIG8 PIF1 HSP90AB1 TUBGCP6 CCND3 C1orf159 RELN H2AC18 ITGA10 PRUNE1 E2F7 DENND5B OCIAD1 TPBGL VEPH1 PLSCR4 INHBB C19orf18 EXOC3L2 SLC5A9 SNX14 TIAM2 HDAC7 STRN3 TAL1 FLYWCH1 HDHD2 TTC39B FREM2 SCARB1 CAPZA2 CLEC11A SMOC1 MICU2 CHRNE EIF3M NECAP2 ANKS3 EBF4 MOK CD274 DSE TMEM222 LAMP1 NAPEPLD IQSEC2 KLHL8 C8orf58 MFF CA2 CFAP45 FAM20C PRR5 BTF3L4 SETD9 CENPO SERINC1 TCN2 ABO ERVV-1 TFPI2 METTL21A NLRP12 TMEM69 SH2D3C GAREM2 C1S PIEZO1 ATP11A DNASE1L3 SERAC1 LIMK1 MMP11 METRN TFB1M ANO2 HOMER1 CNTROB BBS9 GOPC SMAD7 GPRASP3 DAP3 ZNF276 SLC35H1 SYT9 MATCAP2 GALNT15 CCDC102A ME1 MOCOS NACA CFAP46 SLC19A1 COL8A2 NMNAT2 RAPGEF5 PRKAA2 ZMAT3 ODAD3 NUBP2 MRPL23 GFM1 MSH2 TOE1 LDHB C3orf80 ITGAX TCEAL8 CHSY3 ARMCX2 QRSL1 DMAC2L EML3 FAM186A PTCD3 WNT2 SLC40A1 HS3ST1 GSN VIM CMTM1 EVC2 ZNF562 JAZF1 THNSL1 SYCN GRB10 JARID2 SPAG16 BRMS1L MKNK2 ZFAND6 DOK1 GTSF1 ATP5PB MGAT4A CYRIB INPP4B GDF15 INIP CMTM3 H2AX PHF2 HOXA5 TAF1C FAM185A BBC3 IFITM10 ZNF436 OSBPL8 SRP54 PFN2 OXT NLRP1 SESN3 ID3 MAGI3 DDB2 RPRML CTSH ZNF546 ICAM2 SRC KRT7 CLPX AIMP1 PDZK1IP1 ZNF639 CYP2E1 GDAP1 C1RL SURF2 KLHL13 RNF5 PHLDA3 LAPTM4B AKAP8L SAMTOR PASK NFKBIE RNF166 FASTKD3 SLC8B1 RBBP9 ATG3 SSBP2 TTC7B KDM4B GNS ANK3 CDC14B HOXB6 CHST2 SLC66A1 PEX13 BLTP3A CCDC121 MRPS28 ATP8B2 ZNF91 PAQR9 NDEL1 LPCAT3 TIMM21 MPI CYP2J2 ZNF544 SELENOO FBLN2 CDC42EP1 KCND2 LACTB MRPL46 MINAR1 LMX1A CTDP1 SCARF2 POFUT2 ROR2 PCDHB3 CRTC2 NF1 SELENOM UGP2 HES7 KCNAB3 FXYD5 NCMAP SYN2 MRPL45 PCDHB2 DUS4L BMP6 ASTL SCARA3 MET PAM VEGFC BAG2 GALNT12 HOXB2 GOLGA3 ATE1 KIAA0586 GPR35 KCTD9 CCNO PPFIA3 MRPL15 STK11 TENM1 LMBRD2 ADGRE2 ZMIZ2 TRIM22 OPA1 TRAPPC13 ADAMTS10 KLHL9 PCDHB9 CFHR1 GUK1 MAP10 INPP5D TAOK2 CCRL2 FBXO22 ZSWIM8 GIN1 APOO CCDC78 KCNN4 JPH1 TFCP2 UBTD1 MAP3K6 MXD3 TDP2 SLC9A7 ZNF503 PCDH7 IKBKG CUL2 SULF2 COMMD8 C2CD4B LARGE1 CSRP3 CDC42EP2 PPP1R9A FBXL8 HAS1 DPP7 MXD1 UBALD1 COL9A2 SPINK1 TPGS1 OVCH1 E2F8 CEP70 ZNF329 PCNX2 KIF21B COPS4 BMP7 DIPK1A LNX2 ABI2 SLC18A2 ATP2B3 SEC14L1 RCAN3 TBC1D2B ADCK5 GNB1L APOLD1 PNPO ARHGAP22 VAMP5 ZNF83 ELANE SPATA18 CDRT4 SCAMP1 TNFAIP8 VAPB SPATA6L MYL5 FAS CLDN9 P2RY8 KIAA1755 IDUA ABI3BP PPP3CB CHIC1 CFAP184 TRMT10C OSGIN1 FAM131A P2RY11 FAM20B CATSPERQ EXOC3L1 LIPH PLEKHG2 BIRC2 CERCAM TWIST2 RABGAP1L H3C4 PPP2CA ZDHHC8 PDLIM5 NOX4 AFG1L PML CYP1A1 EVA1C FBXO45 WHRN AKR1C3 PLXDC1 SORBS2 RAB34 SH3BP2 ZFYVE27 VDAC2 HOOK1 MTX2 CCNDBP1 TADA1 AGPAT2 MMP23B PPM1A MRPL13 MED7 TMSB4X LAMC3 AMY2A ZNF462 HOXD8 CUZD1 CDC23 SPPL2B TBX19 VPS50 NFKBIA INHA FEM1B RAB5C SLC26A6 TAFA5 SDCBP2 TNFRSF6B TRIM38 CH25H MUC1 INF2 ABCB7 SPATS2 MRPS10 ARPC1B TLE1 IL16 GALC SPRYD4 ADK SEMA4C LTBP2 TRABD SLC35G3 WBP4 MT-CO3 MMP19 BDKRB2 RAB10 KRABD3 ANP32A RRAGA OMD WDR81 NUDT9 TECPR1 RPL5 BRD7 EARS2 ZMYND19 SHD ENDOV SMOX RBM27 ELOVL7 CERT1 PINLYP MOSPD1 PREX1 SNX13 TSG101 KLF2 PEX2 SUB1 IFITM3 SNED1 EIF3H UCK1 OXLD1 ASNSD1 HAUS7 HOPX E2F1 TOP6BL RAD54L TTYH3 OTUD5 GRAP ZFYVE16 SLC43A3 TSPAN31 B4GALT7 ATP2B4 AHSA1 USP35 PRDX3 MRPS18B CLEC1A TAF7 RIMKLA MRFAP1L1 CFAP300 MALSU1 HTR2B AKAP17A SNRNP27 BTNL8 FDX1 ASPHD1 PPP2R5E SYCE1L SOX18 TAF7L RUNX2 CDHR3 AAK1 SLC25A51 GPSM3 CYB5B NPR1 NIPSNAP3A PNPT1 LIG4 TTC7A DKKL1 ESD GRK6 AANAT HMG20B NAIP SERPINE2 TNFAIP3 CCDC157 GGH AGER CXorf65 CLDN5 FAM120AOS SEZ6L2 ARRDC2 RYR3 GHDC ZNF580 LY6G6C RHBDD2 TPT1 ZNF561 PKIA MCUR1 PLA1A SETD7 UBA3 NOVA2 RIOX2 HPS5 CMYA5 SPSB1 RPF1 HID1 CAP2 PABIR1 KXD1 DOCK9 FRMD4B SHC2 ZDHHC1 RMP64 GJA3 FEZ1 UBE2E3 CYP4X1 DHRS3 HLA-DQA1 SLC22A1 APPL1 HBS1L PPP2R5A RIPK3 EDA2R MICALL2 LONP2 TGFA SHISA3 VPS37B LUC7L PTX4 FGF1 AKR1C2 DUSP6 FGD1 NAP1L3 GSG1 LPCAT1 TREM1 AMN1 CES1 TJAP1 TMEM91 RASSF1 MORF4L1 EMC2 SFRP1 ACSL3 FRMD8 ICA1 COX15 LRRC10 CHAF1B MRPS18C CHAMP1 INS SLC35F2 ZNF837 FOXP2 TMEM263 CACNB3 MZF1 PAFAH1B1 GGPS1 GPR173 ARID5A CXCR1 MRPS9 SCG2 LMF1 TRMT2A EDEM1 FIBIN COPS5 RCVRN LMBRD1 PEX39 AEBP1 TATDN1 SUMO1 BTBD16 CDA FHL3 NSMF C16orf89 EIF2B3 EIF4E3 CPT1C HAPSTR1 RPAP3 C11orf87 TMEM164 UNC5B CCSER2 FHL1 MERTK APOBEC2 SCN8A CCDC88C ZFP36L2 MICA ACR EVA1B CWC25 TPRA1 RAB3GAP1 GLRB C17orf107 KPNA3 CEBPB BRF1 GPX1 PGAP4 TSPYL5 PLEKHO2 UBALD2 TNFRSF14 STRN4 ELP2 KIAA1210 MAP4K2 SPINDOC TIMM8A SKOR1 CX3CL1 SRRD SLC1A7 RAB13 NAA50 ALPL PPP1R14A SEC61A2 DNM1 SLC39A5 MYH3 HOXB5 TNFRSF10B S100A13 RIN1 CLDN11 CCT8 LRFN1 EIF4EBP1 ANKMY1 IGF2 PCDHA2 ARHGAP27 MCU TEFM SLC16A7 ARHGAP5 PCGF2 TGFB1 H2BC12 MRPL1 CDC37 FGL2 RD3L DRD4 SNX5 TSPYL4 MT-ND4L ROPN1L IRF3 SLC38A10 CLOCK AUTS2 SDHD MBOAT7 AKR1C1 ENTR1 TP53BP1 ATG13 VPS35 CASP12 ATAD1 ADAM8 MAP7D3 DNAJC27 PDE3A MRAP2 CSF3R PPP1R35 NGEF TGFB1I1 PLP1 EIF4B ATF7IP MAP3K11 FYRD1 PXDN PPID NKPD1 MEIS3 NDUFS4 UPP1 UBE2E1 LCLAT1 VWA1 HSD17B13 ZYG11B UBR1 KAT7 ROR1 SYNM PKP1 NOSTRIN GSPT2 PIP5K1C SSC5D CD9 MAB21L2 CYTH1 C1QTNF5 ZNF34 HEYL UNKL PRKACB EID1 NOS2 HOMER3 TEDC1 STX5 GH1 SPATA2L EGR2 CDC5L RASIP1 MAGED2 PKN3 LEP TMEM160 PALD1 TNIK APOD STAM CCAR2 ZSCAN4 RFX8 KLHL5 PRR7 NDUFB5 CCDC57 MAD1L1 LZTS2 TLNRD1 ZRANB1 NCBP3 CGRRF1 EPHA6 SH3GLB2 DOCK6 PIGG SHROOM1 PREP NINJ1 TOMM70 SLC35F5 KIFBP GUF1 EID3 NR5A2 RAB18 ARFGAP1 NDRG1 ARHGEF1 FLYWCH2 LYRM7 YJU2B RNASEH2B C7orf25 DYRK1A KIAA1191 LIAS TMSB10 BAIAP2 MRPL9 CHST12 ADAM23 ANKRD1 TSN GRAMD1C TSC22D3 BTBD19 FAM169A PLK3 HPF1 LRRC56 GRIP1 LTB4R DHX40 PTHLH DNAJC21 CDC50B NCKIPSD TBC1D16 PLCB3 SNX33 RRBP1 S1PR5 PXYLP1 SPRY4 PLXDC2 SLC17A9 ADAM15 AGL DOK4 RMND1 USF1 TACC3 STK10 PMAIP1 TBC1D10A DENR TRABD2A SLCO2A1 ALDH3A2 EIF3J PDGFRL VEZT TENT4A TBX15 HAT1 WDR41 SATL1 CHRD CACNA2D1 TULP3 MDH1 MRPS30 VBP1 CRNKL1 ACKR2 PDCD2L TNFRSF10C MAP9 NAA30 LPAR5 PCDHGB3 ZNF790 DYNLT4 TNS2 PCM1 BRAT1 GFOD2 FAM81B MAML1 SDHC IER5L CRACR2A ESAM ETNPPL PREX2 GPR153 EPG5 HIF1AN CEMIP DYNC1LI1 SLC38A1 PLD2 CCZ1 DNAJC13 MRPS31 PRG4 CALM2 HSPA6 PIK3R3 UBE2G1 EGR3 ZNF569 PRR14 GPC2 SERPINF1 MRPL19 CSF3 ELF3 PALS1 BCAP29 PER1 MICU1 VDAC3 GBP2 TOM1L1 KANSL2 WDR90 LEF1 BCL6B LMO3 EFEMP1 SPECC1 KIF1B PRL C17orf75 NHSL1 HBA2 MICB CHST15 ANKRD35 GTPBP8 ATAD3B PREPL QPCT MRPL35 TLN2 EHMT1 KLHL29 RPP25 ANKMY2 TMEM86B NARS1 PHOSPHO1 GTF2H1 KLRG1 FIG4 GRIPAP1 COMP XPC LY6E UPRT EBF1 CCNL2 OGFR ADH5 MATR3 ATG9B PRG2 PRKAB2 FUNDC1 CHFR C1R SKI SERPINH1 PCMT1 CPA1 AKAP19 STRADA SIK1 PRSS53 RASGRP1 ANKRD22 SNORC SALL1 TSPYL1 TMEM184B ABHD17A CLDN15 PHLDB1 MYO1D RWDD2B SAMD14 PDSS1 TLDC2 MT-ATP8 FERRY3 PPP1R9B CHURC1 MYPN TNFRSF10D ZNF132 CPXM2 PHYH FGF7 PAXX MBLAC2 FAM149B1 SLC2A6 COQ2 MAX UBE2D1 WSB2 HEMK2 RRP15 SLC16A1 CACNA1G TEPSIN LCAT THY1 MTERF3 BMX SGK1 CYP27A1 SMARCD2 DEAF1 CDH11 TMEM259 GPR155 REXO1 NOA1 COL22A1 SRARP P3H1 APOBEC3H ADAMTSL2 PARP1 GPRIN1 COL6A2 NDST2 SNAPC4 IL18RAP ZNF703 COPS7A PI15 MIMS1 PLGRKT RPRD1B CCNI SEC16A JDP2 DBN1 ZFP30 ZSWIM4 PKIB TRAPPC8 GPR4 SLITRK6 OMA1 UBE2D2 CHML PENK KLF13 NOTCH4 STIM1 PGF SIGLEC5 PLPBP TTC39A TMEM204 RAB11FIP3 P3H4 ORC4 PRRX2 GLO1 HYAL2 USF3 CDH5 PSMF1 RALGPS2 METAP1 ROBO4 CA14 WDR91 ECE1 ATP10D EGF RUMY1 RDH5 MRPS35 ZNF416 CNOT7 ID1 STARD8 DMRTA1 IARS2 OXGR1 APOOL LY6G5B GNAI2 DCAF6 TNMD EIF4E ASB8 MTERF1 ZFR2 RAB32 RFTN1 RNF139 SMAD6 ANKDD1A LGALS9 PTCD2 OPN5 OVGP1 MT1X ITGB4 CHTOP HSH2D APOE VPS29 THAP2 ATXN7L2 CDC42EP5 EYA1 NELFA TAGLN2 CORT PDIA2 LCN15 TMCC3 EIF5 HMGN4 RPUSD1 USP47 LRRC70 HOXA9 DDX1 CXCL1 FMO3 WNT5B FAM89B CRABP2 CDK3 FAM161B PIGQ ZNF564 FBXO17 PPCS MSX1 GPSM1 SHISA5 ZNF598 ARAP3 RPS19 CXADR FASTKD1 ARL14EP LYPLA1 KHDRBS1 UNC93B1 CLIC3 ECI2 COMMD4 VWCE CDCA2 MPZL2 INAFM1 GIT1 ACTR6 YARS2 POU5F1 MFN2 TOX2 DLGAP3 NDUFAF1 ARL1 CCN4 SDC4 PHLDB2 CRACDL STRN TOP2B ARHGEF19 MNT SNX7 RASA3 PRSS23 IKBKB ZC3H12A METTL15 KPNA4 TMEM44 TMED5 CEP164 ZNF420 ATXN10 TRIM69 ACVRL1 HPD NBAS SOCS1 MYDGF TMEM100 PCDH9 BEX4 RHBDD1 LDLRAD2 TUSC3 SIDT2 TYK2 MAPK1IP1L CPVL ADNP ARL5A ZNF160 SF3A2 AIM2 UBE2J2 NRAP SGSH CST2 DUSP1 IFFO2 USP14 DZIP3 CFAP263 RAB3IP OLA1 SERPINB9 DLL4 ZNF697 SAXO4 H2AJ MFSD12 CFAP119 TMEM74 USP9X PHACTR1 PTGR3 SIPA1 PFKFB4 SMG7 IPO7 SRPK2 BGN RNF150 SIVA1 XG MRPL42 ACVR2B DGKZ ID2 C2CD4C TMEM132A RRAGD CELF2 GAK UNC45B SYT5 RAD9A CSF1 RCE1 USP20 PRICKLE3 CRACD NRDC GLIS2 ADGRG1 POLR3B TCF15 DNAH1 CENATAC CPA3 PXN ANKRD46 FAM47E-STBD1 COL18A1 AASDHPPT LOXL1 MAPK7 RAB43 PLLP SCOC HES4 ZNF14 ZNF365 COMMD10 SPRYD7 TAF9 ATP6V1D GARIN1A LAMB1 WNT2B ACKR3 JUND CTRC ZNF628 WDR86 MN1 TRAF4 REEP4 GNG5 MDFI ERN1 VWA7 GOLGA7B PPIP5K1 TSEN15 HSPA8 COG5 SMARCA1 KCNG2 SIN3B LTBP3 GMEB2 PTGES3L ZNF181 ELMO1 TMEM45B APOL3 MCTS1 AZI2 ST6GALNAC5 NOD2 RILPL2 THOC6 HUS1 PLCG1 COL16A1 RABAC1 DYNC1I2 ZPLD1 UBAP1L CDH8 PEX16 IMPA1 DHX32 NUDT15 ISOC1 MGAT1 SERPINI2 POPDC1 WARS2 SLC16A6 UACA ORAI2 TRIB3 CALM3 CRYZ AKR7A3 KRI1 NICOL1 CD55 ERP27 EPS15 PIGU ARMCX1 FUT7 EFHD2 SDF4 TMEM177 DCPH1 GPNMB SETBP1 SNTB2 ZNF480 DCTN4 AQP3 APOBEC3A SUGT1 S1PR2 SH3GLB1 NAA60 EMID1 BBLN AP1S2 H4C5 PRKX SPRED3 SLC35F1 TPBG YIPF6 ZNF341 MFAP1 RGL4 TSLIG3B SKA2 LOXL2 HSD17B14 ENPP2 ENG C2 GGN SLC12A9 DIPK1B GAS2L1 PCSK1N CNOT3 CCDC85B FYTTD1 PRNP SCAND3 TMEM45A CCN2 NADSYN1 CRKL RNF10 HTATSF1 ARHGAP4 EPHB4 CA12 HINT3 LXN FOXF1 VDAC1 HDAC9 PAIP1 SLC5A10 MLKL MARS2 METTL5 DGKQ GNPAT CFL2 ALDH9A1 GPN1 MYO9B PNLIP ABRAXAS1 PLXND1 NADK NCOA4 FBXO28 FBXO21 UBXN2B NUPR1 MTREX C17orf67 PJA2 STMN3 CDKN2A SHANK3 CDK10 GRK2 MOCS2 GSK3B CHMP3 ZNF501 PTGR2 SUMF2 FKBP10 ANKLE1 PDE2A TRIM23 BMP2 EIF3E RNF31 PODNL1 TLCD4 NRARP DGKA TRPV2 ELP4 KLHL26 FBXL6 UXS1 SCAF11 ANK2 MRPS16 PLCL2 PTCHD4 LIMK2 NUP43 NDUFS2 RPA2 NBL1 STIMATE FLRT3 LPAR3 FBRS PCGF5 FH PRRT1 RCHY1 CSE1L FASTKD2 TCP1 SNX19 NUP133 HPCAL1 GMIP RGS19 GDF10 PSMB8 PCDHA3 CAMKK1 SH3GL1 DNAJC28 XPO7 COX16 STX6 HIBADH KCTD13 ANKRD10 VAPA CLDN19 UNC5A CLASP2 NEU4 SRI IRAK3 CCDC43 NRXN1 ID4 ADA2 TAMALIN TFG LPP SRP9 MNAT1 CYCS NTPCR PDHB PRR29 REM2 PRKRIP1 ZNG1B MARCKSL1 RHBDD3 CCDC178 ARMC5 NARS2 TACC1 ZNF618 NBEAL2 NDUFAF6 ATP5F1C TMLHE ABTB3 MMGT1 NFKBIZ SEMA6D ZNF750 LNPK BAIAP2L2 ITPR3 OSCAR B3GNT5 GET1 TBKBP1 TPM3 GLRX SOX17 FMNL1 EEPD1 CHCHD7 SPG11 PNPLA8 TIGD2 SRSF9 PLS1 NOL11 AKR7L DTL MCEMP1 NKIRAS1 HTR4 PDZD11 ABCC2 ERGIC2 PAPOLA CEP126 TPD52 CMTM2 NNMT SYDE1 TMEM70 JCAD SCCPDH MPP7 SHE MED15 CENPP SLC16A3 MGP ITGB8 SMPDL3A DNAH5 ERF GPR108 SNTG2 XPO4 GPRASP2 CORO7 GPR63 PDZD4 ARHGEF7 NECTIN4 FXR1 ATXN7L3B EPRS1 GGT5 EPS8L2 SMG6 MRPL30 NDN F2RL3 PEG10 PTP4A2 EXOC5 TMEM126B CPPED1 ING1 ARHGEF39 TRMT1L CSNK1G2 RASL10A RTEL1 CLEC14A NCKAP5L B3GAT3 ICAM3 CHRNB1 IGFBP3 SPHK1 CEACAM3 PPIL1 ZNF883 QTMAN NUDT17 MIER2 PEX7 PGRMC2 NODAL GPR68 AP4S1 C1QTNF6 CUL3 VPS36 ASF1A ADPGK PRKD2 RTCA UBE2R2 OTUD1 MTMR9 CELA2B PDLIM2 RIN3 TESK2 NCOA1 SLC25A3 IMMT AGAP3 LAMA1 ALDOB GTF3C4 TELO2 CRIPT TNFRSF4 MEMO1 ELF4 FAM107A ESM1 HAPLN3 CABYR MRC2 SHROOM3 BAX TUBGCP4 GPBAR1 MXRA8 MRFAP1 CC2D1A CCDC91 EMP1 SRGN ARNT2 OR2A7 DNAJC17 CDK9 LMF2 GSC FNTA RCN3 HLA-E OAZ3 SETD1A RABEP1 HRCT1 KAZN

Column: 41598_2019_42485_MOESM2_ESM.xlsx-Sheet1-Unnamed_9
Caption: GEO**2**  Dataset 1
Genes (111): SLC7A11 SYT17 CDC25A KIF18B SLC1A4 MMP8 CCNE1 ZIC1 FOXJ1 PTCHD1 BUB1B CCNB2 PYHIN1 DTHD1 KIF2C KIR2DS4 RACGAP1 UCP2 RPS27L NTF3 PRTN3 LPAR5 TMC5 SPATA21 ZNF793 MKI67 RARB NEFH LILRA6 GSN UBE2C TROAP PBK LURAP1L FAS ELANE OLFM4 TCIM FREM2 RAB3B DEFA3 CEACAM8 FOSB ECEL1 RHNO1 SPINK1 LGMN AURKB NCAPH MPO PHLDA3 ZNF518B CKAP2L GTSE1 MYBPC3 DPY19L2 CDK1 PCDH17 CDCA5 CD274 PPARGC1A TOP2A NEK2 MORC4 TMEM132C E2F7 PPP1R12B SPC25 SESN1 SLC9D1 SYNPO2 TRIM22 CDC20 CDKN3 JUND CCNB1 KIFC1 P2RY6 ESRRG CENPF E2F2 PTGDS AZU1 EPB41L1 HJURP PRC1 ASF1B DEFA4 DEFA1 TSPYL5 MYBL2 FFAR2 KLF6 SLITRK2 SPATA18 E2F8 BUB1 CDC45 RNASE2 CEP55 IL1B CHD4 RETN MSI2 KIF20A TCF19 GPR84 TDRD15 MS4A3 RETREG1 ANLN

Column: 41598_2019_42485_MOESM2_ESM.xlsx-Sheet1-Unnamed_12
Caption: GEO**2**  Dataset 1
Genes (928): FAM167A FAAH2 BRSK1 NCKIPSD KLKB1 RPS6 RAD51AP1 HROB PPARGC1A MYO5A SGCG SMCO4 KLHL31 SLC12A4 F2 ANKRD35 ANXA3 SLC3A1 CHRNA3 AZGP1 ECEL1 DCAF4L2 CDKL2 SCYL3 KCNB1 TROAP AIDA C5orf47 MB SH3GL2 POU4F1 ALS2CL SLC38A8 CPEB1 BMP3 ERICH2 DPPA3 SMYD1 ZNF212 RSPO2 MYLIP SPECC1 PKD1L3 FMNL3 UQCRB NUF2 DPYS TCL1A DMRTB1 CA5A NOPCHAP1 SLITRK3 CMC1 COL20A1 ESRP1 EXO1 DIAPH3 BDKRB2 ACTL8 CFAP300 PTPRU DSCAM OR7E24 XPA RPS4X ASPM MYOT SLC41A2 TMOD2 PIWIL3 PRUNE2 NMRK2 MROH2A BDNF TPD52L1 VWDE RPL7 GRPEL2 EMILIN2 RAMP1 SOHLH2 ZIC1 HINT1 HIPK4 NFIA OVCH1 ZNF536 TOPAZ1 ACOXL KLK13 RGS9 CYP2A7 SLC16A11 VEGFD OAZ1 SMAD1 SOX2 RPL12 SHTN1 TPT1 ABCC12 RBM15 FADS2 ASTL KLRF1 SMIM5 LRAT NAIF1 CDCA2 PLCH1 ZNF710 WIF1 SEC14L6 GABRA2 TRAK1 PM20D2 PRSS50 RFX2 DIPK1A SMIM1 RPS20 HPN H2BC18 LCN8 TAFA4 RAPGEF2 PPFIA3 PTCHD4 CAST ZBTB3 INSL3 TMEM150B OIT3 CENPU CFAP74 RNF14 EGFLAM CYP2W1 DPYSL3 FAM78A MAGEB17 PRPF6 ANKS4B RETREG1 NACA CA4 SRSF12 COX7A1 ZNF223 CHRNA7 WSCD1 SYNE3 LRCH2 JHY C9orf85 AADAC ZNF543 SKA3 BCAP29 HBA2 KRTDAP HSPA1B STRA6 ADRA1A TSTD3P KATNBL1 PRSS57 SPATA18 HHATL GRAMD2A PCSK1N FGFR3 FAM184A TDRD5 UBE2C TRDN HHLA1 H1-8 FAM171A2 AK1 RHOQ MZT2B IL31RA MYH7 NEDD4L RNF17 ZNF830 DENND2D TNNI2 RPL34 SHISA2 ADRA1D DHH TFAP2A ABCG4 TKTL1 HR CDK1 SYT4 CRYAB GDF9 CCDC181 PABPN1L TBC1D20 HMGCS2 RPS8 REEP6 SHD PPP3CB DTL OR52N4 KIF20A SLN CES4A ZMAT3 STK32B DCDC2C GPRIN1 XKR6 ARHGAP11A MTFR2 PHEX LY6H CA1 HCRTR2 MAPDA TMEM200C ZNF267 CALML5 CCDC54 ID1 IGF2BP1 FEZF2 FUT5 PRRX1 LRRC7 DKK2 MAP7D2 PTPRZ1 ST7 ZCRB1 C16orf89 ZNF281 MAPKAPK3 MICA ADAD1 KRT7 ANPEP CFB C19orf38 MACROH2A2 NUP62CL NOAZFP MAML3 COXFA4L3 REC114 HABP2 SFTPA2 CP RPL36A RASGRF1 PLA2G2A PFKP NBEA SMG8 MFSD2A KIFC1 PLA2G4A KRT10 CA11 ZBTB6 SLC34A3 CCDC71L SULT2A1 MMP15 RSPO1 ACTL7B MYL3 RIMS2 MYF6 ZKSCAN8 ZAR1L LDHAL6A SFTPA1 CDX2 RNF128 CACNG8 LDAH SOCS1 TRPC6 SRI KRT81 VCPIP1 KCNIP4 NGB NXPH1 KRT27 DPT MYH1 SLC16A13 NKAIN4 ZP3 EEF1B2 LGI1 PLEKHH1 TCEAL7 TRIM56 CHRDL1 ZSCAN12 HEBP2 SMAD6 PTTG1 COX14 TRMT11 MROH8 EYA4 TNNT3 HNRNPA1 PADI6 COMMD10 ZNF200 CHEK2 LMOD2 KIF11 SNX24 DOCK3 ELAVL2 ZNF676 NAPG CENPF ATP2A1 HDDC2 JPH3 NKD2 PAK3 TLX3 ADAMTS18 DAND5 STRIP2 NPTX1 GSTM2 OOSP2 ZNF587B RPL4 PRSS16 TUBE1 SPOCK1 TET3 OAS2 KIF2C EIF4E1B NDUFAF2 PRDM11 BRCA1 EPHA10 OLR1 LRRC38 GTSE1 CDH2 CCL28 CRACD DPPA5 DLL4 ZNF107 H2BC12 COL4A5 MYL1 INSIG1 SGSM1 CDCA8 MAGI1 ASCL1 RBM46 CLEC2D TCEAL9 HSPA1A PTCH1 EPHA7 DYNC1I1 SLC16A12 MSMO1 CDH17 ARHGAP21 TNMD FOXG1 SYCP3 AGT SLC26A4 CFAP70 DEPDC1B SEC11C TMEM132E RHCG SLC6A5 STAB2 ID3 RAX2 SPDYC KNL1 EIF3H GLI2 SEC14L4 C8orf34 GSAP PCDH9 SPC25 SPOCK2 LEF1 HCN3 LAMC2 PCDH20 NKX3-2 C6orf52 CXCL14 KLK8 NLRP7 H1-0 ZC3H4 TUBA3E CFAP100 ANKRD42 BOK ACADL KLC3 LCE1C SPEF2 CDC25C EGFL6 LAD1 NLRP4 ANKRD30BL EPHA5 GALNT13 RTKN2 SORCS1 FOLH1 TG IRF4 PLP2 BEX5 PRIMA1 MMP7 BRCA2 BCL11A CALN1 KRT71 CRABP1 CKM ZP1 MATN1 RIMKLA MLIP COBL NR5A2 ADAMTS12 GRIA4 PDE6A INPP4B MYOZ3 PPARG PBK LUM IGF2BP3 KCNG3 ITM2A ADAP1 NUP214 ZNF14 CA3 ALDH1A2 MAGEB2 LAYN CEACAM7 PCBD1 ACVR2B ANKS1B UBA5 RBKS NLRP5 CBX2 QPRT BIRC5 NLRP13 ARMCX3 GRIP2 TLE5 NLK BUB1 MCM5 KIF1A ZFHX4 KDM1A IL23R SLC1A3 CCNJ CMIP BAIAP2L1 KCNQ1 TTC16 DYRK4 AP3B2 RPL23A CDS1 UBL4B SLAIN1 GLO1 PRXL2A DNAI3 ALPL ITGB1BP1 PKHD1 H2AC8 VWCE MYL11 TRPM5 FNDC5 CDCA5 HCN2 TBPL2 FAM3C TTI1 PLEK2 KHDC3L COL5A1 MUC2 TRIM63 COLGALT2 PTPRK CLEC2L CHRNA5 BRS3 PLS1 TOP2A SLC25A31 MAGEC1 IGF2 NLRP9 REXO2 ABCB11 DDX4 ESCO2 EMP3 CYP2E1 PODNL1 MCTS1 DIRAS2 IL10 CEACAM5 E2F7 SSR3 POU2AF2 TAFA2 TENM3 POU3F4 TMCC3 IGSF1 PPA2 FANCC COL11A1 ZBTB40 TGM2 SST SALL3 GABBR2 EPS8L2 ZG16B HMGCS1 LRRIQ1 RNF43 EML4 ADIPOQ NOS2 GOLGA4 LEKR1 PCDHA2 MYH2 NPAS3 FOXR1 UBXN2B WDR41 FOXP2 HENMT1 PLD5 MARVELD3 ENPP2 C13orf42 INA ADAMTS19 POLE4 CNNM2 EDA NLRP14 ACTA1 CEACAM21 HOATZ SLC6A1 BRDT DAZL SPTA1 PKIA GRIA2 TDRD9 ELAPOR1 BCHE DNAH11 NAALAD2 SYNE1 TUBB8 MOCS2 GPIHBP1 KPNA7 TNFRSF4 EXPH5 CEACAM1 ESPN PRDM6 TRIL LIN28A NCAPH MYBPC1 GARRE1 NRAP FRMD1 PAG1 CYSLTR2 RPL26 NRXN1 CKAP2L NEB CCDC78 IRX5 CXCL8 IGSF3 IGLON5 CAMSAP3 RAB6C CHCHD7 PNMA8B SEMA3D CA12 ZSCAN25 ADAMTS14 PAPPA RPL39 ZNF469 LMNB1 CCM2L EFS NPM2 ITIH1 GLI1 ITPR3 BST2 SPATA31G1 CEP57L1 SVEP1 TNNC2 GRIA3 CACNA2D3 TNNI3 C14orf39 UPB1 SLC14A1 ADCK2 KCNT1 KRT1 H2BC5 DCD BIN3 CPNE4 MAEL SLC6A15 FIGLA PNLDC1 DPEP1 OXT RPSA2 FOXA3 HBB XPNPEP2 ABCB5 SNX3 SPATS2L PCSK1 NRK HAUS8 SLC25A43 RPS27L GINS2 CFAP157 TK2 KCNAB3 IRF8 KLHL29 MCOLN3 UGGT2 CLCN1 VRTN GPHA2 PDE1A PIWIL1 HSCB TDRD1 ARSJ DTX1 ISL1 VIPR2 L3MBTL4 NLRP8 EFNA2 CCNB2 CDH10 NHS COX7C FAM169A COL5A2 SEC61G CCNI2 XIRP1 GDF3 PIMREG TBC1D24 FAIM2 TRH ESRRG CHCHD3 SCGB3A2 PUM2 NETO2 JAZF1 TRIM71 DEPDC1 ID4 KCNK2 REG3G CNTFR SLCO3A1 CCKBR MYL2 SCN2A CREB3L3 FASTKD5 KIF4A APLN H2BC26 MCMDC2 PIANP NPAS1 KCNE5 TBCA POU3F3 FOXK1 ZFP37 DYSF RNF224 RSPO3 GRID2 ADGRB3 ZNG1A LRRN3 SCRG1 HJURP GPR63 PCOLCE2 CLDN4 NLRP2 TMEM132D SEL1L2 RPL22L1 PARVB RNLS MFSD11 CR2 CMC4 TTK SLC35F1 IHH NPTXR MSLN RP1 ELMO1 NEXMIF CASP2 NPPA SDK2 RTN2 EZH2 CPLX3 PALM2AKAP2 CEP83 GCNT3 ZNF275 RAE1 ADGRG4 GBGT1 ZP2 CADM2 ART3 GRIK1 ALLC EEPD1 PLA2G4F MYO1H FREM1 INHBB CHMP4A ALOXE3 CRTAP STEAP2 UNC5D FN1 ZP4 CYP26B1 CYB5B CMYA5 STXBP1 KDM3B NIPSNAP3B TPX2 MAP7D3 ZNF669 HSD17B1 MAGEB1 ZAR1 SLC34A2 COG5 IL17D HSPB6 DSP TLE6 ABHD17B LMO3 CLEC4C KLHL41 KCTD8 PTH1R F2RL1 DLK1 ENC1 DCC TRIM9 AMH CETN2 NALF1 CCDC198 CMTM8 CDC20 AP1M2 CCL19 NT5M TLL2 CDH24 VGLL2 WEE2 SKA1 PLAG1 SGO1 BABAM2 RAD51 BMP6 RGS20 EPHA8 ALAS2 ANGPTL6 ZNF3 RBM11 RHEBL1 ORC1 BARHL2 NHSL1 WASHC3 ATP23 DCAF7 GREM1 FAM184B TRIM50 CLEC1A GSTT2B KCNJ12 GBX1 HOXD1 CFAP36 PCNX2 TRIM59 DMRT3 MFGE8 PDE8B DSC3 ZNF264 IL17REL LGALS4 AADAT ZNF582 LRRC34 SERTM1 CTSV IGSF10 MARVELD1 NOBOX PLEKHG1 MAMSTR TNNI1 TNNC1 CRYM MMD2 TIMM10B ZNF12 COPRS MACIR TPTE ADAD2 CDYL2 COL4A6 RNFT1 CLCNKA SNAP25 CHRNB4 DLGAP5 NR2E1 CYP3A5 TBX18 CPT2 MYBL2 ALX1 CTNNA2 MCF2 LHX8 ZNF155

Column: 41598_2019_42485_MOESM2_ESM.xlsx-Sheet1-Unnamed_13
Caption: GEO**2**  Dataset 1
Genes (11): TRIM54 OTOGL EYA4 AMPD1 LDLRAD2 BMP6 GATA4 HS3ST2 FBP2 KCNS1 CCK

Column: 41598_2019_42485_MOESM1_ESM.docx-4-human
Caption: We summarized the number of age-related genes in **1**  Supplementary information
Genes (38): DOK6 RRAS EEIG2 PRELP CALN1 HPCAL4 PLXNB1 HHATL TOB2 ITGB4 NKX2-2 PRPS1 FGF12 WSB2 PCP4L1 CYP2J2 MAL2 CAMK4 SLC9B2 CP PCMT1 IARS1 XKR4 FGF13 JAZF1 NEGR1 RARRES2 NXPH1 GFAP GGT5 BZW2 TTC19 VWF RAB3C KIAA1549L CLDN5 ATP6V1C1 FAM107A

Column: 41598_2019_42485_MOESM1_ESM.docx-4-mouse
Caption: We summarized the number of age-related genes in **1**  Supplementary information
Genes (7): GFAP CLIP3 C4B PLIN4 CYFIP2 SEPTIN5 BEND6
